Paper: PMC9445253
Source: Rummagene, which extracts columns of genes from supplementary tables. Genes are given as human symbols even where the study used another organism, and not in the table's order.

Column: Table_1.xlsx-Sheet1-ADNP
Caption: facilitating tumor development. We downloaded a gene set containing 318 tumor-related transcription factors ( **Supplementary Table 1**)  Click here for additional data file
Genes (317): NRF1 STAT5B TEAD4 PDX1 EGR1 HNF4A PBX1 RUNX1 BMAL1 EMX1 HNF1B EOMES PPARD EGR2 STAT4 ZBTB33 RYBP JMJD1C RNF2 ATF7 FOXM1 NIPBL MEF2A CENPA SUMO1 EED ERG GABPA PHF8 USF1 EPO KLF11 RBL2 HCFC1 THAP11 MYBL2 EPAS1 USF2 SREBF2 GTF2F1 ARID3A WDR5 EHMT2 HDAC3 VDR PBX3 BRD1 NCAPG RUNX1T1 SMARCC2 ASCL1 VEZF1 MEF2C YAP1 TBL1XR1 E2F3 CBX8 TERF2 GATA3 SMARCB1 TAT JARID2 CBFB KLF5 KDM5B MITF SOX17 SUPT5H MAF HOXB13 SNAPC2 FLI1 SMC3 NR1H2 LYL1 DNMT1 PAX6 IRF1 PAX5 FOXA1 TET2 MYC KDM3A RAG1 MXI1 RXRA MYH11 BRF1 STAT5A GATAD1 DNMT3A MBD3 GTF2B ESR1 FOXK1 BRD2 POLR3A IRF3 KAT5 E2F1 INTS11 MED12 CIITA HSF1 CDX2 TP73 BRD3 TCF21 NOTCH1 ZBTB17 KAT2B TP63 KDM5A SOX4 STAT1 YY1 CUX1 JUND OGT SCML2 RELA CHD1 NR2C2 XBP1 CREBBP STAT6 SF1 GATA6 LEF1 CHD2 MECP2 TEAD1 TFAP2A ATF2 STAT3 EZH2 PPARG MEF2B RXRG NR2F1 SALL4 ELF5 AR EP400 MEIS1 HOXC9 LHX2 CBX5 BRCA1 BACH1 BATF KDM2B LMO2 ASH2L KDM1A SRF PRKDC XRN2 HDAC6 RB1 SMC1A ELK4 SSRP1 TCF7L2 CDK8 HNF4G SMARCA4 SRC ERCC6 PAX3 SREBF1 ATF3 PRDM1 POLR2B SETDB1 POLR3D SUMO2 HOXB7 HIRA E2F7 TBP BRD4 FOSL1 BCL6 H2AX SOX9 TCF7L1 STAT2 RBPJ ATF4 RBBP5 SIN3A TAF1 BMI1 FOXA2 RFX2 KDM4C FOXO3 FOS TCF12 WWTR1 IRF5 NFE2 GREB1 FOXP3 NFYA SNAI2 GATA4 CBX7 SMAD3 RFX5 NFATC1 SPIB CEBPA CBX3 CHD7 LIN9 JMJD6 ATF1 SP2 NSD2 SMAD2 MAZ BHLHE40 PAF1 BACH2 FOXP2 IKZF1 ELK1 NR5A2 SNAPC4 TERF1 FOXP1 SMAD1 POLR3G EHF PIAS1 EPOP NFIC ETS1 RARG POU2F1 SAP30 JUNB RING1 HEY1 SOX2 KDM6B SMAD4 SIX5 GTF2I LMNB1 CTNNB1 HOXA9 BCL11A SFPQ ESRRA NR2F2 NANOG E2F6 MAX CDK9 FOXO1 GRHL2 IRF4 FOSL2 BDP1 NR4A1 ETV1 NFYB ELL2 CBX2 NR3C1 CHD8 MBD2 E2F4 RARA NCOR2 JUN HDAC2 CDK2 TCF7 HDAC1 GATA2 MYB SFMBT1 KDM5C RBP2 SMARCC1 HOXC11 BCL3 CEBPB PML POU5F1 AFF4 CDK7 UBTF TP53 ELF1 KLF4 SPDEF TAL1 RCOR1 HIF1A TRIM28 EBF1 TFAP2C MAFK TTF2 BRF2 SIRT6 MAFF HSF2 DYRK1A EZH1 ARNT LMNA
